Gene lists read by software from the paper's tables and supplementary files (Rummagene). Names were converted to human gene symbols, whatever the organism studied; row order is not kept.

Genes (22): HLA-DMB, HLA-DQB2, HLA-C, HLA-DRB1, HLA-DPB1, HLA-A, HLA-DQA1, HLA-G, HLA-DOB, HLA-B, HLA-E, HLA-DOA, HLA-F, HLA-DQA2, SOCS1, HFE, HLA-DRB5, HLA-DQB1, HLA-DMA, HLA-DPA1, IFNG, HLA-DRA
Column: jitc-2020-000960.nxml--Gene_2
Caption: SOCS1 and MHC I and II molecules from the UM TCGA. As shown in **table 2**  Correlations of SOCS1 levels and the expressions of HLA molecules in 80 UM tumors from TCGA dataHLA-AHLA-BHLA-CHLA-DMAHLA-DMBHLA-DOAHLA-DOBHLA-DPA1HLA-DPB1HLA-DPB2HLA-DQA1HLA-DQA2HLA-DQB1HLA-DQB2HLA-DRAHLA-DRB1HLA-DRB5HLA-DRB6HLA-EHLA-FHLA-GHLA-HHLA-JHLA-LIFNGSOCS1

Paper: PMC7674090
